Paper: PMC9152291
Gene lists read by software from the paper's tables and supplementary files (Rummagene). Names were converted to human gene symbols, whatever the organism studied; row order is not kept.

Column: Table_1.docx-0-symbol
Caption: plot (Figure 3A) and heatmap (Figure 3B), while a detailed summary was listed in **Supplementary Table S1**  Click here for additional data file
Genes (437): CTSS HEY2 ITGB2 PRSS35 EPB41L3 MFSD1 GPR183 CD33 CCL19 MSRB3 MRAP2 PILRA MFAP4 KCNK17 CAV1 CEMIP CCDC3 TPP1 NOX4 DCSTAMP C1QB GEM PTGIS SORBS1 LIMCH1 CPE KCTD10 FCER1G TPSB2 CTSK ITGAM LEFTY2 OMD NR1H3 FMOD SPI1 CCL13 LGMN CSTB RENBP ACP2 EVI2B HSPA2 NCALD GLA SLC16A3 OLR1 LTBP2 ABCA1 TMEM130 SLC25A23 SEL1L3 SLC14A1 SCARB1 FERMT2 HEYL HMOX1 STK38L GAL CRIM1 CYGB CTSL PALLD MAPK13 SBSPON ID3 EXT1 TCEA3 C1orf162 EPSTI1 FBP1 APOC1 FABP4 GMIP RNASET2 NABP1 TMEM51 LDOC1 PRRT2 GPR137B OSCAR IRF8 HAMP ECM2 LIMS2 SLC24A3 SLCO2A1 MMP12 SMOC2 SNX10 CALD1 ITGA8 CRISPLD1 WFS1 TCEAL2 PDE8B MYO1G PLS3 CYBA NRROS HLA-DRB3 FLNC CCR1 SPEG TMEM119 STXBP2 JAM3 ANPEP SFRP1 CKMT2 HK2 SGCA FYCO1 SLMAP ADGRF5 CSRP2 FBLN5 GMFG AQP9 LYN SLC22A3 MYLIP SLA ADAP2 HLA-DMB CCDC146 LY86 COXFA4L3 LPP FAM180A MYOM1 HCK ADAMTS1 PDGFD FIBIN GPSM3 VMO1 FLNA MYL9 FOXC1 SLC15A3 CFD EFHD2 TREM2 HAVCR2 GREM1 CYTH4 GSTM3 COL4A5 CMTM7 LILRB3 CREG1 NCKAP1 MMD DSTN SGCE C3orf70 FHL5 OAF MYH11 SPARC PLAUR EFHD1 COL14A1 SIRPA UBASH3B CCL18 WAS TYROBP APBB1IP NCKAP1L ADAMTS8 RASL11B RNASE1 CTSD PLA2G7 CLDN23 LMOD1 ATP1A2 CNDP2 IGFBP6 CSPG4 LIPA PID1 TYMP TDO2 CAP2 EMILIN2 CARTPT PARM1 IFI30 SPARCL1 PTGDS SYNC PLEK FPR3 LPXN MT1G GNA15 ACP5 PGD ALDH1B1 CXCL10 NEXN SMTN PLN PCDH20 MYO1D CTSG LPL LMCD1 BCAT1 PARVG SCRG1 ZNF385A MCOLN1 LY96 LAMA5 MTURN AOC3 ACTC1 NFIX TTYH3 MPP1 ADM UCP2 TNFSF13B ASPN DRAM1 C5orf46 FGR SLC2A3 CAV2 LTBP4 CPVL RGS1 BAMBI CD84 VAMP8 CDH13 LAYN SLC31A2 KYNU CD48 COL16A1 PLA2G15 LCP2 SQSTM1 REEP1 MGAT1 PLSCR4 CD209 IL1B VNN1 YAP1 MYH10 CORO1A PDLIM3 PHGDH LHFPL6 CD4 RAC2 ANKRD33 CDO1 NCEH1 NRIP3 MS4A6A RGCC CHST13 TBXAS1 ITGA10 GRN SSPN FERMT3 PLEKHO2 ACKR1 TRPV2 CYFIP2 CRIP2 FHL1 IL1RN CD163 CYTIP ME2 CASQ2 MAOB VSIG4 HCST DACT3 ADIRF MRGPRF SCD SERPINF1 KCNMB1 GAS6 MTMR11 SLAMF8 DOCK2 CRYAB CAVIN3 SCARA3 HCLS1 C2 SLC16A10 CDC50B SPP1 PPP1R14A KANK2 NPL SLC25A4 MAPKAPK3 SLC39A8 S100A8 MYLK CD83 ZNF385D PPP1R3C SAT1 ATF5 PYCARD CPXM2 RASL12 CD14 ADAM8 SHROOM3 SDCBP FUCA1 AIF1L SLC1A3 C5AR1 CHSY3 CCL3 NXPH3 SDS CD300A PLIN2 GJA1 SLCO2B1 C1QC COL21A1 FCGRT CAPG TCN2 CA2 TNFRSF1B HSPB8 PAM LAPTM5 PLAU DAB2 WFDC1 HLA-B DUSP26 CSF1R IRAK1 DYSF CD68 RAMP1 NPNT IBSP MARCO FILIP1L CSRP1 SPINT2 NPTX2 MCUB NIBAN1 ANO1 TMC6 KLHL42 ATOH8 MMP9 CCL8 CNN1 CTSB BTK CPED1 AIF1 RERG CYP27A1 CYP1B1 LCP1 CXCL16 FOLR2 IGSF6 GM2A HSPB6 CEBPA SGK1 TMIGD3 HLA-DMA C1QTNF7 SOST SHC4 CYBB TNFRSF21 FRZB VASN CXCL8 PRUNE2 CST6 COLEC12 HK3 ITGA11 LGALS9 SLC2A5 SRGN MFSD12 HS3ST2 CD36 SLAMF9 FCN1 CD37 PRELP IL10RA PKD2 APOE ADRA1B PLTP CTSZ RGS5 DACT1 CSK ACTG2 HACD1 MMP7 PLBD1 MAFB KCNA5 C1QA LHFPL2 LFNG MKX TMEM47 CAMK2G CD53 CYTL1
